Paper: PMC9560556
Gene lists read by software from the paper's tables and supplementary files (Rummagene). Names were converted to human gene symbols, whatever the organism studied; row order is not kept.

Column: main.nxml--Unnamed_0
Genes (5): MYCN, NSD1, BCOR, RB1, CREBBP
